Paper: PMC11339455
Source: Rummagene, which extracts columns of genes from supplementary tables. Genes are given as human symbols even where the study used another organism, and not in the table's order.

Column: 42003_2024_Article_6713.nxml-Table_3-Unnamed_0
Genes (8): AKR1C1, AKR1C2, ESR2, HSD17B2, HSD17B6, HSD17B8, SRD5A1, SRD5A3

Column: 42003_2024_Article_6713.nxml-Table_3-Unnamed_1
Genes (7): AR, CYP11A1, ESR1, HSD11B1, HSD11B2, HSD17B11, PGR

Column: 42003_2024_6713_MOESM2_ESM.pdf-11-Epithelial_cells
Genes (10): CDH1, CIMAP3, ENPP3, EPCAM, EYA2, FGFR2, PROM1, RHEX, SOX9, WFDC2

Column: 42003_2024_6713_MOESM2_ESM.pdf-13-AKR1C1
Genes (38): AKR1C2, AKR1C3, AKR1C4, AKR1D1, CYP11A1, CYP11B1, CYP11B2, CYP17A1, CYP19A1, CYP21A2, DHRS11, HSD11B1, HSD11B2, HSD17B1, HSD17B10, HSD17B11, HSD17B13, HSD17B14, HSD17B2, HSD17B3, HSD17B4, HSD17B6, HSD17B7, HSD17B8, HSD3B1, HSD3B2, RDH5, SRD5A1, SRD5A2, SRD5A3, STAR, STS, SULT1A1, SULT1A2, SULT1A3, SULT1B1, SULT1E1, SULT2A1

Column: 42003_2024_6713_MOESM2_ESM.pdf-13-ENSG00000187134
Genes (39): AKR1C2, AKR1C3, AKR1C4, AKR1D1, CYP11A1, CYP11B1, CYP11B2, CYP17A1, CYP19A1, CYP21A2, DHRS11, HSD11B1, HSD11B2, HSD17B1, HSD17B10, HSD17B11, HSD17B13, HSD17B14, HSD17B2, HSD17B3, HSD17B4, HSD17B6, HSD17B7, HSD17B8, HSD3B1, HSD3B2, RDH11, RDH5, SRD5A1, SRD5A2, SRD5A3, STAR, STS, SULT1A1, SULT1A2, SULT1A3, SULT1B1, SULT1E1, SULT2A1

Column: 42003_2024_6713_MOESM4_ESM.xlsx-Suppl_Data1-Unnamed_1
Genes (254): AHR, AR, ARNT, ASCL1, ATF1, ATF2, ATF3, ATF4, ATF5, ATF6, BCL3, BCL6, BHLHE40, BMAL1, BRCA1, CDX1, CDX2, CEBPA, CEBPB, CEBPD, CEBPE, CEBPG, CLOCK, CREB1, CREBBP, CREBZF, CREM, CTCF, CTNNB1, CUX1, DBP, DDIT3, DLX4, DLX5, DNMT1, E2F1, E2F3, E2F4, EGR1, EGR2, ELF1, ELF4, ELK1, ELK3, ENO1, EP300, EPAS1, ESR1, ESR2, ESRRA, ESRRG, ETS1, ETS2, ETV4, EWSR1, EZH2, FHL2, FLI1, FOS, FOSL1, FOSL2, FOXA1, FOXA2, FOXM1, FOXN1, FOXO1, FOXO3, FOXO4, FOXP3, GATA1, GATA2, GATA3, GATA4, GATA6, GFI1, GLI1, GLI2, HBP1, HDAC1, HES1, HHEX, HIC1, HIF1A, HMGA1, HNF1A, HNF1B, HNF4A, HOXA9, HOXB7, HR, HSF1, ID1, ID2, ID3, ING4, IRF1, IRF2, IRF3, IRF8, JUN, JUNB, JUND, KAT5, KAT7, KDM5B, KLF15, KLF2, KLF4, KLF5, KLF6, KMT2A, LEF1, MAF, MAFK, MAX, MAZ, MBD2, MECOM, MEF2A, MEF2C, MITF, MLXIPL, MSC, MTA1, MYB, MYBL2, MYC, MYCN, MYOD1, MYOG, NCOA1, NCOA2, NCOA3, NCOR1, NCOR2, NEUROD1, NFATC1, NFATC2, NFATC4, NFE2L2, NFIA, NFIC, NFKB1, NFKB2, NFYA, NKX2-5, NKX3-1, NOTCH1, NR0B1, NR0B2, NR1D1, NR1H2, NR1H3, NR1H4, NR1I2, NR1I3, NR2C2, NR2F1, NR2F2, NR3C1, NR3C2, NR4A1, NR4A3, NR5A1, NR5A2, NRF1, NRG1, ONECUT1, PAX3, PAX5, PAX6, PBX1, PDX1, PGR, PITX2, PLAGL1, POU1F1, POU2F1, PPARA, PPARD, PPARG, PPARGC1A, PROX1, RARA, RARB, RBPJ, REL, RELA, RORA, RUNX1, RUNX2, RUNX3, RXRA, SIRT1, SMAD1, SMAD2, SMAD3, SMAD4, SMAD5, SMAD6, SMAD7, SNAI1, SOX2, SOX9, SP1, SP3, SP4, SP7, SPI1, SREBF1, SREBF2, SRF, SSRP1, STAT1, STAT2, STAT3, STAT4, STAT5A, STAT5B, STAT6, TAF1, TAL1, TBP, TCF3, TCF4, TCF7, TCF7L2, TEAD1, TF, TFAP2A, TFAP2B, TFCP2, TFE3, THRA, THRB, TP53, TP63, TP73, TRPS1, TWIST1, USF1, USF2, VDR, VHL, WT1, XBP1, YBX1, YY1, ZBTB16, ZBTB17, ZBTB7A, ZNF148, ZNF699, ZNF91

Column: 42003_2024_6713_MOESM5_ESM.xlsx-Suppl_Data2-Unnamed_1
Genes (234): ACAA2, ACADL, ACADS, ACADSB, ACADVL, ACAT1, ACOT2, ACOT7, ACSBG1, ACSF3, ACSL5, ACSS1, ACSS2, ACYP1, ADH1B, ADH1C, ADIPOR2, ADRA1A, AKT3, ALDH1B1, ALDH2, ALDH3A2, ALDH3B1, ALDOA, ALDOC, ANGPT1, ANGPT2, ANGPT4, ANPEP, ASPA, ASS1, ATP5MC2, ATP5PO, ATP6V0A1, ATP6V1E1, ATP6V1G1, ATP6V1G2, ATP6V1H, BCL2, CAB39L, CAD, CAMK2A, CAMK2D, CAMK2G, CBR4, CCNA2, CD36, CDKN1A, CDKN1B, COX11, COX17, COX4I2, COX5A, COX5B, COX6A1, COX6C, COX7A1, COX7A2, COX7A2L, COX7C, COXFA4, COXFA4L2, CPS1, CPT1A, CPT1C, CREB3L1, CREB3L2, CREB5, CREBBP, CYCS, CYP2U1, DDO, DLD, DLST, ECI1, ECI2, EDN1, EEF2K, EGF, EGLN1, EIF4EBP1, ELAVL1, ELOB, ELOVL2, ELOVL4, ELOVL6, ELOVL7, ENO2, FLT1, FOLH1, FOXO1, FOXO3, GAD1, GALM, GCDH, GCK, GCLC, GFPT1, GGT5, GLO1, GLS, GLUL, GPI, GPT2, GPX3, GPX7, GPX8, GSR, GSTA4, GSTK1, GSTM2, GSTM3, GSTM4, GSTO2, GSTP1, HACD1, HACD3, HACD4, HADH, HADHA, HAGH, HIF1A, HK1, HK2, HMGCR, HMOX1, HPGDS, HSD17B12, HSD17B8, IDH2, IDH3B, IFNGR1, IFNGR2, IGF1, IGF1R, IL4I1, IL6, IL6R, INSR, IRS1, IRS4, LAP3, LDHA, LDHB, LDHC, LDHD, LEPR, LHPP, MAPK1, MAPK3, ME1, MGST1, MGST2, MGST3, MINPP1, MKNK2, NDUFA5, NDUFA6, NDUFA7, NDUFB10, NDUFB11, NDUFB4, NDUFB7, NDUFB8, NDUFB9, NDUFC1, NDUFC2, NDUFS4, NDUFS7, NDUFV1, NFKB1, ODC1, OGDHL, OLAH, PCK1, PDHA1, PDHB, PDK1, PFKFB3, PFKFB4, PFKL, PFKP, PGAM2, PGD, PGLS, PGM2, PIK3CB, PIK3R3, PLCG1, PLCG2, PPARG, PPARGC1A, PPP2R1A, PPP2R1B, PPP2R2A, PPP2R2B, PPP2R2C, PPP2R3B, PPP2R5A, PPP2R5C, PRDX6, PRKAA1, PRKAA2, PRKAG2, PRKCA, PRKCB, PRPS1, PRPS2, RBKS, RELA, RIMKLA, RIMKLB, RPS6, RPTOR, RRM2, SDHC, SDHD, SMS, SREBF1, SUCLA2, SUCLG1, TBC1D1, TECR, TEK, TIMP1, TKTL1, TLR4, ULK1, UQCRB, UQCRC1, UQCRFS1, UQCRQ, VEGFA, VHL
